Paper: PMC9317366
Gene lists read by software from the paper's tables and supplementary files (Rummagene). Names were converted to human gene symbols, whatever the organism studied; row order is not kept.

Column: cancers-14-03480.nxml--Type_of_Spine_Metastases
Genes (6): CCN2, HGF, IGF1, IL6, TNFRSF11B, VEGFA
